Gene lists read by software from the paper's tables and supplementary files (Rummagene). Names were converted to human gene symbols, whatever the organism studied; row order is not kept.

Genes (5): ENO3 GPC1 P4HA1 SPAG4 STC2
Column: fonc-11-588811.nxml--Gene
Caption: and coefficients were validated by multivariate Cox analysis (strengthened by forward and backward method) (**Table 2**)  The results of univariate Cox analysis in CRCENO3P4HA1GPC1SPAG4STC2

Paper: PMC7969881
